Paper: PMC8281051 (part 1 of 3)
Source: Rummagene, which extracts columns of genes from supplementary tables. Genes are given as human symbols even where the study used another organism, and not in the table's order.

Column: Table_5.XLSX-dataset-HUMAN
Caption: neuronal cell body membrane (GO:0032809), and integrin cell surface markers (WP1833) (Figure 4C and **Supplementary Table 5**)  Proteomic data included in the bioinformatic comparative study and CPDB GO term over-representation analysis of collected data. Up- and downregulated proteins were retrieved from the main figures or tables or from Supplementary Material provided with the publications. A cut-off of p-value < 0.05 was generally considered as significant  Click here for additional data file
Genes (42): ACTN4, GAPDH, RPL38, ACTN1, RPS11, RPS3A, TP53, RPS13, RPS4X, RPL10A, KPNB1, CANX, C18orf32, SSRP1, RACK1, PFN1, RPLP1, RPL6, XRCC6, EIF5A, RPS18, SSB, HSP90AA1, LUC7L3, GDI2, RPS27A, DDX21, TPI1, PTGES3, PHB2, LPCAT1, PRDX6, RBBP4, H2AC12, HTT, CALR, PPIB, NACA, HNRNPL, RPS19, HSP90B1, HSD17B4

Column: Table_5.XLSX-dataset-Unnamed_8
Genes (10): H2BC14, RPL29, VDAC1, YWHAE, TXNDC5, SERBP1, TCP1, EEF1B2, ACTG1, GANAB

Column: Table_5.XLSX-dataset-Unnamed_13
Genes (68): TMEM245, DDX24, ISYNA1, CTR9, XPC, TXN, GSTZ1, RAB8A, CSNK2B, ARGLU1, AK1, ATF2, FBXW9, RPS3A, NPEPPS, SCAF1, MTHFR, DCX, TOR3A, HSPD1, AGRN, CRABP2, XPO6, CHTOP, FKBP9, PAFAH1B1, FKBP5, GLUL, UBE2L3, IST1, POR, PPCS, RAD23A, PDE1A, RTRAF, THOC3, DLG3, KALRN, TBL1X, EXOSC10, SIPA1L2, ZNF3, CDC73, BZW2, SUN1, WDR12, NDUFA6, RAB18, RCN2, PTP4A2, EXOC1, IDH3A, MAP2K1, ELAVL2, MESD, TRIAP1, DPP3, RRS1, CCDC85C, HMG20A, CHMP1A, NADK2, SUN2, RTN4, MYCBP2, EXOC4, GRHPR, DNAJC3

Column: Table_5.XLSX-dataset-Unnamed_14
Genes (61): CEP55, PJA2, USP9X, PCNT, NCKAP1, BAG2, ALDH2, ALDH7A1, PUDP, NEK9, BZW1, WLS, AHCYL1, DIABLO, FKBP15, PYGB, DYNC2H1, LAMC1, EPB41L1, VCP, HMGN1, SHROOM3, LAMB1, RPS14, HECTD1, PGM2, ELAC2, SMC2, PTPN11, DRG1, SPECC1, GAB1, KPNA2, PJA1, DHFR, ERC1, DNAJC8, SMS, MSH2, DSC2, GSTP1, TTN, ABHD12, MAGED1, FDFT1, ZYG11B, RPAP2, TOPBP1, TMSB15B, NELFE, NUDT3, USP11, PTK2, SEPTIN3, C3orf38, VAT1L, CPNE3, UBE2N, ZGPAT, R3HDM1, UBQLN2

Column: Table_5.XLSX-dataset-Unnamed_15
Genes (96): AGRN, PTK2, DLG3, PTP4A2, TTN, PUDP, TXN, PGM2, SEPTIN3, PTPN11, CRABP2, IDH3A, IST1, GRHPR, C3orf38, ELAVL2, GAB1, NDUFA6, GLUL, GSTZ1, CEP55, CHTOP, XPC, HMG20A, SUN1, EXOC1, AHCYL1, PDE1A, TBL1X, RTN4, SCAF1, PAFAH1B1, GSTP1, RAD23A, FBXW9, TMEM245, CTR9, RAB18, XPO6, RPAP2, PJA1, POR, THOC3, WDR12, MTHFR, CDC73, BZW2, MSH2, ATF2, DCX, DNAJC3, BZW1, DNAJC8, CSNK2B, ZNF3, ALDH2, ISYNA1, SUN2, DHFR, RPS3A, NUDT3, PPCS, ARGLU1, SHROOM3, TOR3A, ABHD12, DDX24, EXOSC10, CHMP1A, PJA2, PYGB, RTRAF, RCN2, MAP2K1, NELFE, NPEPPS, DYNC2H1, NEK9, ALDH7A1, SMS, EXOC4, CPNE3, FKBP9, UBE2L3, MAGED1, SPECC1, TMSB15B, NADK2, RAB8A, NCKAP1, MESD, DIABLO, DPP3, UBQLN2, HMGN1, FKBP5

Column: Table_5.XLSX-dataset-Unnamed_16
Genes (59): TRIAP1, WLS, DLG3, HECTD1, SIPA1L2, MYCBP2, PJA2, ELAC2, TMSB15B, ALDH2, SPECC1, PTPN11, UBQLN2, VAT1L, DSC2, TOPBP1, IDH3A, DDX24, HSPD1, LAMC1, RRS1, EPB41L1, DCX, FKBP15, CCDC85C, FDFT1, PJA1, HMGN1, AGRN, VCP, ZGPAT, NDUFA6, R3HDM1, PYGB, KALRN, AK1, NUDT3, USP9X, TBL1X, ZYG11B, SUN1, USP11, ERC1, RPS14, PCNT, BAG2, PUDP, DRG1, ELAVL2, SUN2, DNAJC3, UBE2N, LAMB1, NELFE, RTN4, KPNA2, CHTOP, ZNF3, SMC2

Column: Table_5.XLSX-dataset-Unnamed_18
Genes (65): RPL11, HNRNPH1, CENPV, HSPA8, GSTP1, VIM, TP53, TAGLN2, DDX5, RPSA, HNRNPH2, PARP1, HNRNPC, RPS5, DNAJC7, NOP58, LMNA, RPS23, CLTC, RPL23, CNN3, RPL14, HNRNPF, RPL7A, HNRNPA2B1, PCBP1, TOP1, RPS2, DNAJA1, LMNB1, RPS14, RPL30, RPS7, RPL18, H4C1, NUCLEOLIN, PCBP2, RPL22, UPF1, HTT, RPS8, RBM14, HSPB1, RPL8, HSPA1B, RPL24, EIF6, PKM, KPNB1, PRRC2C, DDX17, FUS, FBL, RPL4, DNAJA2, DNAJB1, DDX3X, SNU13, NOP2, DDX21, TARDBP, HNRNPM, RPL12, HNRNPU, SGTA

Column: Table_5.XLSX-dataset-Unnamed_19
Genes (42): UQCRC2, RHOA, YWHAE, ATP5F1B, COX6B1, ZNF148, MYL6, NDUFS3, COX7A2, MAOB, UQCRC1, AIFM1, SYT1, CCDC14, TLN1, YWHAH, SEC16A, CYB5R3, ATP5PF, UQCRFS1, FSIP1, SUDS3, COL14A1, GSTT2, SPAG1, GPD2, YWHAQ, ACTN4, COL1A1, MT-CO2, IQGAP1, COXFA4, HBB, PFN1, COL1A2, CKB, NDUFS8, G6PD, MYH11, ACTB, MYBBP1A, RDX

Column: Table_5.XLSX-dataset-Unnamed_20
Genes (42): HBB, HSPA8, H1-1, H1-2, ALDOA, CD109, SCN2A, TMSB10, H1-6, CD44, AQP1, PGAM2, BASP1, TNC, SPP1, FGA, SERPINA1, ENO3, DYNLL1, SERPINA3, CD38, GNG8, ACTG1, H1-4, H1-5, PRDX2, PITHD1, H1-3, H2BC12L, GNB4, S100A6, GSR, VCAN, GSTM2, BIN1, TPPP3, ORM1, PARK7, VCL, PRDX6, GFAP, ADIRF

Column: Table_5.XLSX-dataset-COMPARISONS
Genes (86): PAX8, CNTNAP3B, HNRNPL, XRCC6, MMP28, COL3A1, RPS18, RPL6, PHB2, RPS27L, PRRX1, SDSL, LAMP5, FOSL1, H2AC12, HAND1, RBBP4, RPS3A, STING1, HSP90AA1, TP53, TBX18, MAGEA1, PFN1, IL7R, SSRP1, TPI1, GDI2, PRDX6, DDX21, CANX, RACK1, HSD17B4, EDA2R, ACTN4, CLEC2A, PITX1, FOXF2, RPS27A, POSTN, LDHC, MYBPH, SSB, KPNB1, TMSB15A, RPS13, C18orf32, PPP1R17, NACA, CALR, SOX17, SFRP4, B3GALT2, RPL10A, PPIB, TBX15, CDKN1A, HOXB6, RPL38, RPS11, LUC7L3, ABI3BP, OTOF, MLIP, HSP90B1, GAPDH, ACTA1, PIK3R2, RPS19, GATA4, ZNF300, LPCAT1, SAMD5, EIF5A, RPLP1, MAGEA8, SPATA18, SNRPN, RPS4X, SERPINB4, LTF, ACTN1, ZNF662, GLT6D1, ALPG, PTGES3

Column: Table_5.XLSX-dataset-Unnamed_44
Genes (259): MMP28, ADRA2A, SLCO6A1, ISYNA1, THOC3, ALX4, OSCAR, STEAP4, LAMA1, AHCYL1, CEP55, GABRA3, PGM2, RASD2, AK7, MOGAT3, CDC73, EGFL6, NEK9, BEND7, PODXL2, IKZF2, TTLL10, ZNF3, NCKAP5, AIM2, PPCS, SUN2, GBP2, BZW2, PUDP, TOR3A, MAP2K1, HMX1, NKX2-3, SULT2B1, CACNA1I, ALOXE3, MAGED1, CHTOP, SMS, PTP4A2, ABCG2, LRP2, GLB1L2, ADGRB3, PTPN11, INSRR, RPS3A, SPECC1, ALDH2, TNFRSF1B, MSX1, C3orf38, MGAT4C, AMPH, SLC51B, DYNC2H1, SSTR1, DPP10, ATF2, CDKN2B, CNTNAP2, CCKBR, CLDN1, KCP, TBX18, DUOXA1, DIABLO, UBE2L3, STAB1, NADK2, FXYD5, POR, F11R, KIF19, PMEL, DUOX2, ARGLU1, NPEPPS, ESM1, CCNJ, AGRN, SUCNR1, NRXN3, GSTZ1, WDR12, NKAIN1, SLC8A1, RNFT2, TCF21, CMTM5, FREM2, CHGA, HAAO, EXOC1, RAD23A, CRABP2, UNC13B, CLIC5, PRND, KIF21A, VIP, DHFR, FKBP5, SERPINA3, GSTP1, HAND2, CDH6, NUP62CL, NUDT3, NCAM2, MEGF11, DUOXA2, RTRAF, UBD, FOXA3, MMP10, ARHGAP20, HOXB8, RASGRP1, HAS2, HAND1, GAB1, LRRC3B, CABP1, MLC1, XPO6, PRSS50, TMSB15B, S1PR5, NELFE, DRD2, ALDH7A1, NDUFA6, SYN3, ANO5, PITX2, FMO2, TSPOAP1, GNAL, THRB, ZMAT1, VWF, GPM6A, STOX1, CHMP1A, UBQLN2, PTK2, DNAJC3, HOXB6, XPC, PLS1, DNAJC8, SHC3, FBXW9, GRIA3, PPP1R1A, CTR9, NFAM1, SCAF1, PRSS57, ANKRD33, IST1, ASIC4, NDNF, RAX, MESD, PYGB, SERTM2, DPP3, JADE3, TBL1X, SEPTIN3, COLEC10, BZW1, SHROOM3, PCDHGB7, FMO1, MTHFR, INPP5D, MYO3A, COL6A6, FUT5, GLUL, GRHPR, TTN, ABHD12, ANPEP, CPNE3, FKBP9, LRRC15, CSNK2B, GATA4, SYNPR, SRGAP3, LCN9, RASL12, TBX15, PTH1R, RAB8A, ISL1, HES2, NNMT, MYEF2, PJA2, RIC3, DDX24, NKX3-2, GDF6, PTGS1, USH1C, SUN1, ABCB4, HMGN1, SYCP2L, PDE1A, EXOC4, PLEKHH1, GDF7, RAB3B, GGT5, PCDHGA3, PADI3, TMEM245, SOX17, MYL3, DCX, MSH2, RTN4, PJA1, BARHL2, LINGO3, RGS4, ERC2, RAB18, EXOSC10, WDR17, PITX1, LUZP2, HMG20A, PAFAH1B1, IL7R, RPAP2, TXN, TBR1, RCN2, PHYHIP, CACNB4, MAL2, NCKAP1, BNC1, ELAVL2, CHMP1B, DLG3, TSPAN2, CPXM2, VSX2, IDH3A

Column: Table_5.XLSX-dataset-Unnamed_45
Genes (245): CCDC85C, TNMD, SNTG1, PAX8, DRG1, BDNF, HECTD1, COL16A1, PCDH20, ANTXR2, SMARCA2, TNC, BMP8A, COL3A1, ARFGEF3, RWDD2B, OGN, CCDC125, COL6A2, SYT6, TLL1, LRRC7, IDH3A, DEFB115, SLC6A11, NKAIN2, MGP, DSC2, PCDH15, SLCO5A1, PUDP, DNAJC3, R3HDM1, ZYG11B, COXFA4L2, LRRC61, TRPM1, NFIB, CLEC14A, PLP2, PYGB, COL5A1, GABRR1, PCP4, PLEKHA7, PDE4DIP, USP11, KCNH2, HCN4, EMILIN1, FAM20A, SMC2, NPAS4, PVALB, PCDH17, SPECC1, PARVG, MMP13, LAMC1, IHO1, KCNC3, ALDH2, EDIL3, TSPAN2, SUN2, KLF5, AHR, MYCBP2, ARHGAP31, TMEM215, UBE2N, FIBIN, SRRM4, EFEMP1, ERC1, SRPX2, KCNJ5, AK1, LAMA2, TMTC1, PAMR1, HOXC10, SUN1, DLG3, ACP3, SPOCK3, EPB41L1, GLDC, FABP4, MLIP, SLC24A2, HMGN1, STING1, KCNJ3, PDE7B, CD24, KCNIP1, TRIAP1, A2M, KHDRBS3, KALRN, GARNL3, SST, LYPD1, NELFE, PARVB, MYMK, VAT1L, ADAMTSL3, MGAT4A, EHD2, TOPBP1, XIRP1, ADGRF1, ELAPOR1, PCDH1, NDUFA6, PGCKA1, KPNA2, NFIC, LRRC4B, BARX2, NFIX, BICC1, ANKRD22, ITGA1, DUSP8, MTUS1, MFAP5, PRDM8, DENND2D, NUPR1, EBF2, TIMP1, ANKRD7, IFI16, HTR3B, SPX, SIPA1L2, TFAP2B, UBQLN2, VGLL3, PTH2R, KCNH1, MMP17, ABI3BP, SFXN3, SLC1A2, CSRP1, DCX, ARHGAP10, VCP, SALL3, PJA2, ELAC2, MASP1, ZNF3, WNK4, HSPB8, AGRN, COL21A1, FAT3, ANXA3, DYNLT3, ARAP2, FDFT1, GAB3, PJA1, ZGPAT, COL6A3, EFCAB13, PROM1, ARHGAP24, CSMD3, STEAP4, COL12A1, GC, PLXDC1, OLFM1, NDST3, PTPN11, FKBP15, LPL, WLS, USP9X, COL6A1, PDE8A, NUDT3, ZNF804B, EMX2, NR3C1, RPS14, CFH, PRDM12, LIPM, TBX18, ELN, CTNND2, PLPPR1, TMSB15B, LMX1B, ATP2B3, TMEM132C, DDX24, HSPD1, CLSTN2, WIF1, PZP, CHTOP, GALNTL6, ADAMTS19, RTN4, INHBB, RRS1, LMNA, NUP210, PCDHGB5, MOXD1, MRAP, PCNT, TBL1X, MYRIP, NAV3, HOXD10, LAMB1, ADARB2, INSM1, CMYA5, SEMA3D, CCDC177, DSCAM, TXK, DPYSL5, NTN1, BAG2, ZFP57, DMRT2, PDE3A, THSD7B, TP63, ELAVL2, CFHR1, FAM124A, BRSK2, TNNT2

Column: Table_5.XLSX-dataset-Unnamed_46
Genes (776): FBXO41, TTC9B, NRSN1, SLC1A2, TRPC5, RBFOX3, ADCYAP1, TEX35, EFR3B, INA, FKBP9, DACH2, RERG, SPARCL1, NDUFA6, POU2F2, FRZB, BZW1, KLHL1, FGF19, CDKN2D, CDKN1A, AMIGO2, PRKAR2B, CFAP69, IBSP, LUZP2, PJA1, PYGB, ASPN, PGM2, PI15, PAMR1, CAMKV, ATCAY, MYO7A, MSX2, MFNG, PDIA2, SNCB, SGSM1, GFRA1, ALDH2, NOS3, TVP23A, KCNJ16, RPH3A, IAPP, STMN2, NDRG4, HOXB3, MAP2K1, GPR22, RAB3A, ADARB2, GRIK1, RIC3, SULF1, MYL11, ITIH5, EPHA2, CFC1, FAM219A, THBS1, EXOC1, BRSK1, NXPH3, C6orf52, SCN3B, PBX3, PJA2, MYOM1, TFPI2, CALCRL, MYO3A, TNMD, SLC32A1, CMTM6, SLC22A15, APOL6, ZNF560, GPR85, PPP2R2B, MGP, ADAM12, GSTZ1, NKX2-8, NEBL, HOXB6, SNAP91, SYTL2, PPP1R1C, SLC18A3, P2RX3, KCNJ9, FIBCD1, SRCIN1, IQCH, ATG9B, EMP1, FLI1, ARHGAP33, DDX24, ANGPT1, SPINK5, COL23A1, MAPT, PTK2, DNAH3, SLC12A5, PAK5, NUP210L, INSRR, UTY, PLCH2, FOXF2, IL13RA1, GATA3, DNAJC8, NOVA2, ONECUT2, SIM2, ZIC1, TTBK1, LRRC55, NFASC, CCDC73, TFAP2B, CRH, EDA2R, PTGER4, GOLGA7B, XPC, LINGO3, CFC1B, TIMP4, IQSEC3, ACSL5, CHRNB2, HOXB8, AP3B2, BSN, HOXB2, RAD23A, ARHGAP36, PIWIL4, PPM1E, HNMT, SPTBN5, RCN2, FOXA1, DOCK7, SERTM1, ZNF578, OPRK1, TMOD1, NECAB2, PKIB, PODN, NPEPPS, ITPR2, PXDNL, CHRNB4, OLFML2A, FST, DPP3, ATP10B, PI16, TNFRSF6B, KCNH6, CA10, NTRK1, SYNGR3, SLC16A12, HPS5, RUNDC3A, WIPI1, MTMR7, NPTXR, PCDHA6, PLGLB1, PTCHD4, CDC73, NSG2, SEPTIN3, MMP15, RUNDC3B, AMPH, GDAP1L1, SLC5A7, PRPH, NKAIN1, ADAMTSL1, UNC79, LMX1B, FKBP5, MYO1A, HOXB7, PPFIA3, CPA2, NEFL, TBL1X, PAK6, TRH, SLC25A34, LRP2, BZW2, HOXC9, PFKFB4, GRHL3, GLUL, IL3RA, SUN1, XPO6, CAV2, EMB, ST8SIA2, MXRA5, GSTM3, RXRG, STMN4, SEZ6L, RAB27B, TSTD1, OLFM1, DUOX2, RAB8A, PTPN20, NEUROG2, AGRN, ARGLU1, SCN7A, HMX3, ADGRG1, MYCN, CLEC3B, VSX2, JAKMIP1, CALB1, SH2D3C, CCN2, PPP2R2C, HHIP, GRIA4, EDN1, ACTA2, NRXN1, HOOK1, NGEF, MYO16, CTSO, ZIC3, SPECC1, RASGRF1, PCDHB8, BRS3, NEGR1, CAMK2N2, SCN9A, PRLHR, CFLAR, ADD2, HOXC6, LRRTM2, PAX8, PDGFB, MTCL3, ONECUT3, HOXC8, OR2L13, SAMD5, TUBB3, CEND1, CAMSAP3, LGR5, SMPD3, NTSR1, EXOC4, NREP, CRACDL, ADGRB3, KCNQ3, SCG3, PUDP, DTX3L, EPPK1, SLC60A1, NFATC2, DUSP8, ADAMTS16, SRSF10, FIBIN, TLR4, EGR1, CD109, LHX8, RIMS1, DIO3, VGLL3, PAX3, COX6B2, ADA2, RGS8, PCDHA9, LGI3, FSIP2, DRAM1, DCX, SNX10, HOXA7, VEGFA, LMTK3, XDH, TP53, MTHFR, DKK2, DLGAP3, TMEFF1, TUBB8, MRC1, GUCA1A, PGF, SLN, CNTNAP4, RGS7BP, HOXA10, LHX1, NELL2, ACTL6B, IRS4, HABP2, RHBDL3, ACTC1, TMEFF2, MAST1, MESD, SYT1, IRX3, ADAMTS5, PAX7, SLC8A1, PARP14, HCN3, PDE2A, HAS2, SYNPO2, PCDH17, RAPGEF5, DNAH17, PLA2G4A, TMEM196, NTN1, ZNF300, NPIPA5, PLD5, CHST9, NEUROD1, THSD7B, GDNF, SCRT2, SCN1A, NKX6-1, CAV1, CAMK2B, POU4F2, FAM131B, TAC3, IGFBP7, SHC3, PEG3, PTGER3, SOX14, IRAK1, CCNA1, CYP1B1, ACAP1, STEAP3, TWIST1, TFAP2A, RTRAF, SCN2A, ELAVL2, BBOX1, TNFRSF10D, ITPRIP, GPR39, GPRIN3, AGT, ZSWIM5, TMEM74B, SYT5, HOXB5, PTP4A2, GRIA2, EBF2, CHRNA2, WFDC1, MYO5A, SIX2, NIPAL2, KDR, KITLG, ST18, GPR158, TUBB4A, ICOSLG, RBMS1, CAMTA1, C3orf38, RTN1, MOXD1, PCDHB7, WNT8B, SLC17A6, KIAA0319, BCO2, CRISPLD1, ZNF717, TOR3A, LGALS1, HOXC4, CA9, OGN, CORIN, FAXC, CEP55, PTCH1, APOBEC3C, XPR1, NRGN, ZPLD1, FAS, ALCAM, GNAZ, CSRNP3, TFR2, ARHGAP42, WNT7B, KIF26B, LHX6, LRRTM3, IGF1, LHX5, HS3ST5, TMSB15B, NLRP9, KCTD4, ABCA8, CHRNA4, HLA-B, MAP7D2, HTR7, INSM1, SLC35F1, RSPH4A, RGS1, MSH2, PDK1, TFPI, CPNE4, THOC3, UNCX, PCSK2, HOXB9, GDF10, DENND3, CYRIB, PCDHA2, TOX, ENPP2, GPR21, BNIP3, CPNE3, GRHPR, SPTSSB, SIX1, SLC7A11, CYTL1, TPH2, IST1, CDH22, RAB18, PCDHB5, CD200, CNTN2, CLN3, SNRPN, CXADR, RTN4, GSX1, KCNE4, F5, NXPH1, GDF15, CTR9, LHFPL4, DEFB123, ART3, RCOR2, RALGPS1, GRIN2D, RIPOR3, CNTN6, HMGN1, COL8A1, SPON1, FABP6, UNC5C, ZNF558, LHX9, DYNC2H1, TMEM245, IGFBP3, SMS, C22orf42, EXOSC10, APC2, IGSF9, PATJ, ITGB4, SI, SP5, GNG4, SHANK1, HOXC12, GASK1B, SAMD9, EFNB2, ALDH7A1, KIF21B, NTN5, TMC5, NKX2-1, MYOG, UBE2L3, SPATA24, GBX1, WDR12, PPP1R27, HCN4, CELF5, HECW1, SHROOM3, CHD5, PDYN, CELF4, LHX4, LIF, GREB1, EBF3, HS6ST3, ABHD12, PIEZO2, EFCC1, SETD9, FGF1, KCNC2, FUT9, PPCS, HMX2, NXPH2, FREM2, NPY2R, PDE1A, CLEC18C, RASSF7, KCNA6, HPCAL4, MYL1, DUSP6, SEMA3C, TACR1, MALL, AHCYL1, HMG20A, GPR137C, PKD1L2, CRABP2, PAFAH1B1, CALHM5, EXD1, CPLX1, ABLIM3, NYAP2, FGF14, TRIM67, MAB21L2, FOSL1, ATF2, CBLN2, ANO3, LRRK2, TRIM22, ZNF3, CCDC198, RAB6C, PAX5, GP1BB, DCDC2, IDH3A, SPATA13, MLXIPL, TTN, RUBCNL, DHFR, NCKAP1, NAPB, REM2, CDH23, DSC3, CALY, HILPDA, PAH, ADAMTS12, CPNE5, INPP5D, RASGRF2, CADM3, GRIN1, PAX2, IFIT1, SUN2, TTC6, HOXA3, TTLL9, DIABLO, GNAO1, NUDT3, HRC, FBXW9, UBQLN2, ZFHX2, SLC6A5, PAPPA, DRD2, IRX5, RFX2, NELFE, LLGL2, SV2C, GRAMD2B, MKRN3, MYOF, SORL1, TMEM179, CLEC4C, NALCN, HOXA2, GPC3, HOXA9, TPSB2, PSD2, SGPP2, PRDM1, GBX2, TH, SYBU, HOXA5, SBK1, ARK2C, SYT13, ETS1, ZDHHC19, KIF21A, ALDOC, ITGA1, CD248, PCDHA3, KLHL41, FOXB1, CDH1, CDH6, DCHS2, TFF3, PPL, MAGED1, DLG3, PTPRN2, CELF3, ZNF229, ASNS, FUT3, KSR2, ARHGDIG, MCF2L, CARMIL3, PCDHA1, ACSBG1, GAB1, A2M, EDNRB, NKX6-2, CD70, APOD, KIF3C, LRP8, NECTIN4, ALPK2, RPS3A, STK32B, POU3F3, FOXD4L5, VXN, PRKCG, CLDN3, INSYN2A, RAMP1, EN1, COL14A1, MT3, LMO1, KCNJ2, ISYNA1, FOXC1, SLC7A2, SCAF1, CYP26A1, SCRT1, PSD, CADPS, TPPP, NADK2, TXN, TLL2, GOLGA6A, COL6A3, TMC3, UNC5A, CDH13, IGSF10, HOXD10, DNAJC3, LPAR6, PCDH15, HMCN1, SLC2A3, RGCC, GSTP1, PSCA, RPAP2, CCDC81, ELK3, TBX15, LMO3, NMNAT2, COL25A1, CHMP1A, CDH8, SOHLH2, CHTOP, PTPN11, SMOC2, REV3L, HOXB4, PODXL2, SP140L, MMP24, FOXA2, HLA-DQB1, SHH, HPCA, TOX2, MYO5C, POR, DDC, COL12A1, ELAVL3, SVOP, CSDC2, POSTN, KIF5A, FAM117B, GNG3, CSNK2B, NEK9, KIAA0408

Column: Table_5.XLSX-dataset-Unnamed_47
Genes (513): SVIL, BCAP31, SCIN, OGN, SERPINF1, OLFML2B, ID3, CYB5R4, TGFB3, ELAVL2, CDC25B, CYB5R1, USP9X, BAG2, PIEZO1, RASL11B, PRDX4, STARD8, PCOLCE, LGALS3, DSE, SUN1, MME, CEBPA, LPAR1, MT1G, DUSP5, CYP1B1, CMKLR1, TMEM119, ENPP1, ARHGAP18, ATF5, KLF2, MYF6, ABCA8, FER1L6, FANCB, USP11, SIPA1L2, C7, TRIM64B, PTPN11, ANKRD44, SNAI2, TBX15, EVC2, CXCL14, H1-3, SIRPA, ELAC2, ENPP6, MYH3, WWTR1, MYLK2, NQO1, FBLN1, PDGFRA, HMGN1, H2AC18, SBNO2, COL3A1, PGA5, DDIT3, VAT1L, FGFR4, RUMY3, MUSK, MT1F, TRPM8, FAS, ADAM7, BNC2, UBE2N, MCU, TRIM63, MYCBP2, AFF2, SUN2, JDP2, KALRN, TNS2, CARD6, SMARCA2, NR4A2, TLL1, MSANTD2, KANK4, SLC30A3, ZNF667, GPD1L, ATL3, CSPG4, APTX, PMP22, SERTM1, IGF1, CTSC, CFH, COL4A3, LCT, GRAMD2A, KIF20B, AFAP1L2, GLIS1, HECTD1, SLC16A4, COL4A1, SLC39A4, C5, MBNL3, DMPK, WNT11, GAS1, AXL, CMTM5, MSC, TRAK2, TEAD4, DPT, NIBAN2, RIOX2, COL21A1, SLC38A12, MT1X, CPVL, PDGFD, SPECC1, CCDC7, TNMD, SAMD4A, TFEB, MYL12A, UAP1, AGRN, ZNF3, EMP1, TGFB1I1, S100A11, CDH11, MGP, CCDC3, TMTC1, NEK9, MSX1, MACF1, WIF1, CALD1, ADGRF1, MYH15, CSGALNACT1, COPZ2, PITX2, BMPER, RCN3, SGK1, PGM5, ALG10B, ZNF106, TGFBR2, COL1A2, COL24A1, EFEMP1, KIAA0040, LRRK1, VSIG1, SMARCC1, PJA1, F2RL2, UTP20, H3C10, ENPP2, PJA2, OGG1, AK1, IQGAP1, H2AC8, ITGA8, HAS2, CPS1, MYH2, ADAMTS14, NCOA1, POSTN, CD248, IL1RAP, MT1E, FKBP15, NPNT, H4C5, FABP4, PIGB, NNMT, KLF4, TMBIM1, CRYBG3, MFAP5, TOPBP1, KCNS3, PLEKHA4, SOSTDC1, HMCN1, OLFML3, EDNRA, NR3C2, AHR, HOXB13, FILIP1L, NRIP2, SRPX2, ARHGAP24, KLHL5, CTSH, FGL2, TMPRSS13, DCX, NPIPB15, HHIPL2, COL4A5, HSPA2, TNFAIP6, TM4SF1, SLC17A7, FAABTP, CIITA, ROR2, DIAPH2, MT1M, BARX1, COL22A1, ITGA1, ACTL8, BDKRB2, FAM135B, PALMD, SLC43A3, DCN, PCBP3, TBX1, ARHGAP10, ARHGAP17, NUDT3, OMD, HTRA3, LRRN4CL, NOS1, PTPN14, MYO10, CCDC163, XIRP1, DSN1, PRDX6, SHC1, IFITM3, SMOC2, PCNT, ADISSP, NAALADL2, CDC6, FDFT1, PDE4D, DNAJC3, ABRA, ALDH2, LOXL2, BGN, MUSTN1, FLNC, NDUFA6, CTSK, ARMC3, OSR2, KLHL30, SYNE2, CBFA2T2, SHFL, SLC29A1, TMEM38B, PLA2G3, RRS1, SMC2, ESD, CD55, HTN1, SVEP1, DDX24, FXYD1, LRRC39, IP6K3, IDH3A, ZYG11B, NCOA7, GIPC3, KPNA2, NID1, RPS14, GSTM1, ANXA11, RTN4, IGFBP4, CCDC69, SLC25A24, CDKN1C, PAPPA2, POLR3B, KANK2, MSRB3, ALDH1A3, DSCC1, CD34, TNS3, RAP1GAP, SNURF, SLC71A2, EPB41L1, COL12A1, ERC1, ADGRE5, COL1A1, PKIB, PLSCR1, LAMA2, LMNA, FDPS, C17orf107, PDE5A, ANAPC4, SEMA3G, SLC35F2, LHFPL2, TRAF7, PYGM, ARSJ, FKBP7, COL14A1, TMSB15B, RERG, KLF5, ARHGAP29, PYGB, SLC47A1, GRM1, SLC22A4, TRPC6, KYNU, DLG3, VCP, WDR33, STAG1, NPTX1, GP1BB, LAMC1, RASL12, FRMD6, ANKRD29, PRKAG1, OLFML1, VCL, SMAD7, SH3PXD2A, TPCN2, FOSL2, IL1R1, R3HDM1, C1R, SLC2A14, COL16A1, PI4K2B, SEC16B, CRISPLD2, GLT8D2, COLGALT2, PTGER4, ADAMTS5, B4GALT1, COL5A3, FST, CHTOP, LDB3, H1-2, PUDP, COL11A2, ITGA4, H2BC18, YBX3, VGLL3, ADAMTS17, ZGPAT, MYO18A, DDR2, LAMB1, NIPAL2, INPP4B, CYBRD1, MT2A, PDGFRL, HLX, GPNMB, ANPEP, ABI3BP, FSCB, RNF135, NMRK2, MAP3K6, ELP1, PTGFR, SIX2, PRRX2, ELOVL1, HOXA11, GBP1, OSTC, CD38, CYTL1, WLS, EPHB4, P4HA3, TGFBR3, VILL, SOCS3, GRN, SNAI1, JPH1, PPP1R3A, OLFML2A, SYNPO, SERTAD4, HLA-DMA, CAP2, HMX1, IDO1, TPM1, KLHL41, THSD7B, KIAA0232, TRIAP1, GHR, SPTLC3, UBQLN2, SLC44A3, LUM, MRTFB, UXS1, DSC2, SMTN, H2BC11, NELFE, POGLUT3, ADGRD1, KRT75, GUCA1A, CNTRL, MYC, GPX8, WNT5A, FGF7, CAVIN1, DLX5, TMEM109, TIMP1, ACTR3C, RNF20, TBL1X, SP140L, NMRAL1, SGCD, MMP2, GGCX, H3C4, HIPK3, TDO2, FGFBP2, KHDRBS3, MFAP4, FAP, ERG, HSPD1, TRAM2, METAP1D, FBN1, GUCY1A1, P4HA2, PTHLH, TRH, MUC16, DRG1, FRZB, H2AC7, RUMY1, IFITM2, ITPRIPL2, SETD7, CEMIP, DHX37, B4GALNT3, RUMY2, HIPK4, LHX2, H2BC21, SIGMAR1, MOS, FYCO1, FAM153A, ENG, MATN2, CCDC85C, TTC39B, ANXA1, ANTXR2, C1S, ESYT1, ITM2A, COL6A3

Column: Table_5.XLSX-dataset-Unnamed_48
Genes (159): COMT, MAOA, MYH11, CFI, HGSNAT, ACTB, NRF1, CD247, MT1E, ATP5PF, MT1H, PTH2R, LYRM9, COX7A2, NPY, WSB1, HLA-C, COL14A1, GSTT1, ZNF280D, PRR5L, NDUFS8, LRRC61, ZNF148, LMO1, PCSK1, PSMB8, SPAG1, OR7D2, ACTN4, HTR1A, MPPED2, AIFM1, IQGAP1, MAOB, COX6B1, ANXA1, RDX, HBB, LRRC3B, ZNF229, IGFBP7, NDUFS3, SART1, CRH, GPD2, PDK3, IGFBP3, YWHAE, OLFML2A, SEC16A, PCDHA2, TLN1, LGALS1, EHHADH, IFI27, RIF1, ZNF736, COL1A2, NNAT, CPQ, LHX6, MT1A, IFITM3, KCNA1, SYT1, ANGPTL4, BCAN, TAC1, GOLGA8B, EFEMP2, SAP30L, PFN1, GSTT2, PRKD2, MT1F, GABBR2, FSIP2, FOXG1, FRZB, MT1G, RHOA, EFHC2, H2BW2, TGFBI, DPP6, UQCRC2, UQCRFS1, CAT, SUDS3, RBM3, IFITM2, NOXA1, CDH6, ZNF717, MT2A, NLRP2, G6PD, RAB18, SST, BBOF1, COL8A1, SLC25A36, CCDC9B, RABGAP1L, ZNF506, GAD1, ZNF37A, EFCAB13, HACD1, CYB5R3, SPARCL1, ECHDC2, PCP4, MT-CO2, YWHAQ, MYL6, UQCRC1, COL1A1, ECRG4, ATP5F1B, PLCXD3, CYBRD1, CKB, DCBLD2, CIRBP, TXNL1, HLA-DRA, MAP7D2, DLX1, S100A6, MYOF, HTR2C, DDIT4L, CCDC14, MYBBP1A, ANO1, GPNMB, A2M, C11orf96, ARHGEF6, DLX5, COXFA4, CAV1, YWHAH, MT1X, SLC9A6, NKX2-1, FAM107A, ARHGAP36, CES4A, TNC, OFD1, EMP1, FSIP1, SPINK5, ACOX2, IL33, ZNF578

Column: Table_5.XLSX-dataset-Unnamed_49
Genes (687): INPPL1, NOTCH2, MT1E, KIF18A, SOX3, HMCN1, WNT7B, HTR1D, TNFRSF10D, MDK, FOXH1, EVA1A, CCDC150, AURKA, SRSF6, ADAMTS1, PLBD1, DEPDC1, CHEK1, CYP27A1, P2RX3, ID1, FAM111B, H2AC13, CCNA2, CD38, THBS1, POU3F2, SLFN13, NUSAP1, EFS, KLHL32, H2BC11, SLC2A1, KIF18B, ADAMTS12, SUCLG2, FOXM1, YAP1, CFAP126, KHNYN, CMTM7, AGTRAP, FANCD2, BHLHE22, TTR, COL14A1, YBX3, IRX3, PITHD1, SHCBP1, TNFRSF1B, SPP1, EBF3, ACTA2, ACSF2, LGR4, LCTL, SNCG, GMNN, RAD51AP1, TNC, SLC43A3, COL2A1, EFNA4, SKIDA1, SH3BP1, TMT1A, AASS, PABPC4L, DYNLL2, RCC2, IMPA2, POU5F1, UACA, CDK1, MCM5, TMEM63A, TAL1, TPM2, EVC, IKZF1, IP6K3, WDR62, MELK, DRC8, TEAD2, MTRF1, NEK2, DSCC1, GIMAP4, TRIM71, TAF4B, PLSCR1, TK1, AEBP1, SMC4, FCGRT, H2BC12L, FGF18, KCNJ8, PKN3, NKD1, H2BC12, BMPR1B, SGO2, RSPO3, TGIF1, DYNLL1, DHFR, E2F2, MMRN1, MAD2L1, CA4, PENK, E2F1, PRTG, PROM1, KNL1, S1PR3, CIP2A, H2AC11, MT2A, SLC12A4, ENPEP, HSPA8, FSIP1, PBK, WWTR1, RGS20, CTDSP1, ST8SIA4, SLFN11, OAF, SHOX2, TYMS, MSN, IQGAP3, HEG1, SIX5, CDC20, MCM3, PLA2G4A, PARP14, MYO1E, UPK3BL1, APELA, FRRS1, ENPP2, PBXIP1, VSNL1, PRDX2, PCLAF, MCM7, ATP1A2, SGO1, FAM181A, BOC, STIL, H3C13, C1QL4, RAB13, SKA1, TOP2A, CHAC2, SYDE1, RBM43, EXO1, LPAR6, AURKB, TGFBR3, CKS2, NKAIN2, LITAF, SAMSN1, ANTXR1, RRM2, LMX1B, RGS5, CDC25C, LAMA4, EFEMP1, ZNF599, IFI44L, ITGA2, MIS18BP1, OTX2, PDPN, ZNF850, IGDCC3, HK2, FGFRL1, CASP7, MOB3B, MT1X, TRIM56, ORC1, NFKB2, SULF1, ANGPT1, TROAP, RNF212, FXYD5, NDE1, PON2, POU4F1, VGLL3, CDC6, NCAPG, NUF2, HSPB1, PDGFRB, ACAA2, ILDR2, RMI2, CDCA8, SALL3, NID1, TRIL, MCM2, CDC45, GFAP, SHISA3, GNB4, EXOG, STON1, TRIM59, ASPM, PRR5L, DPPA4, ADAMTS19, ZNF311, TKTL1, MFGE8, EFCC1, GLMP, GNG8, SDC4, MTFR2, PHLDB2, S100A6, GREB1L, HMG20B, IRX1, HJURP, PRODH, POLQ, RHD, PHOX2A, ARHGAP11A, ALPK2, H1-4, KIF14, TMEM123, SLC45A3, FKBP10, RAD54L, ITGA5, OLIG3, PAX3, SKA3, TMEFF2, RBL1, KANSL1L, DTL, SLC2A4, PREX1, FGFR2, KIF20A, H1-2, FGFR3, EPHA2, NGFR, FANCI, TRABD2A, PIMREG, AIF1L, DOCK6, LBX1, BMP7, COL4A6, CBX2, SLC1A3, H1-3, GINS2, SLC16A1, FOXJ1, HOXB4, ITGB5, ACTG1, NEMP1, E2F7, CCNE2, TPPP3, CCDC69, IRX5, PAX7, TCF7L1, ACSS1, SLC2A10, GTSE1, WDR76, DIAPH3, CDCA7, PRKAR1A, PLA2G3, TCF7L2, CCN2, PYGL, TFAP2B, ZFP36L1, GBX1, LTBP1, MTTP, SERPINH1, SPARC, H2BC13, RHBDL3, SPC24, TMSB10, ARHGEF39, FOXB1, ANGPTL2, MAB21L2, SOX13, SOX9, KLHL1, NES, PARP4, MKI67, CD109, PALD1, MGST1, C1orf53, BRD7, GINS4, HOXA2, ENO3, GLI2, KIF2C, PLIN2, PAPLN, H2BC18, ZC3HAV1, CKAP2L, SERPINA5, TEAD3, GBX2, MTHFD2L, EDNRB, LSR, CYYR1, NOTCH3, ZNF135, OCLN, ODAD2, BCL2L12, TACC3, S1PR1, FBLN1, ZFY, N4BP2, TICRR, CENPF, FSTL1, NXPH2, GRTP1, SNX33, CMKLR2, KIF15, NRARP, PRDM16, RREB1, ALPL, PDZRN4, KIF23, TRABD2B, KIF4A, CDC14A, OTP, FIGNL2, CHEK2, LAMB2, EGR2, SERPING1, PTTG1, MYO10, EMSY, PMEL, CENPN, FLVCR2, TMEM220, GJA1, BIRC5, PROX1, IFTAP, PARK7, PCDH18, ANTXR2, GSTM2, HES5, EVC2, TESK2, PRKD3, ANP32E, CCDC80, MYCBP, SFRP2, HOXB3, CYP26A1, ACTL6B, SLC35D2, NMU, HBB, HMMR, E2F8, ONECUT1, LCAT, LAMA1, ENPP1, CKS1B, TENT5B, PLEKHA4, TONSL, NKAIN4, NHERF1, PRELID2, CTCFL, NEGR1, OLFM3, CDH8, COL27A1, USP44, PARPBP, CCNB2, CEP55, BLM, SLC6A5, PRR11, C1orf226, HASPIN, KIAA1755, GSTM1, MOV10, NHLH2, VCL, EPB41L2, ZIC2, CCNB1, AUNIP, CENPM, OXTR, GYPC, NPR3, LRIG1, KIF11, ATG10, NHSL1, PAX6, UTY, BRIP1, SMOC1, PCDH10, CD9, FST, CTNNAL1, LRAT, CRABP2, AGBL5, HLA-DMB, CDT1, PGAM2, ZFP36L2, UBE2C, IQGAP2, MXRA8, PTPN13, TFPI, SERPINA1, ZNF594, GSR, NEUROG1, EME1, CLSPN, LRIG3, LRP4, RFX4, CDCA2, SOX21, RAD51, ZCCHC24, HLA-E, IL4R, FSIP2, PCSK9, DDIAS, ZC3H12A, BIN1, H1-1, RFTN2, BORA, SYNJ2, H1-5, SCN2A, SERPINA3, BRCA2, SINHCAF, ESPL1, HMGB2, UGT2B7, ABCG2, SMIM43, MCM10, RTKN2, EMP2, F3, MFNG, TEAD4, GALM, H1-6, LFNG, KANK2, TPX2, ID3, SLC16A6, HEYL, SMO, CHD7, PLK1, CYBRD1, C8orf34, FYCO1, AQP1, GPX8, DAZL, MYL9, L1TD1, SLC15A3, ADA, HOXA3, CCN1, MYBL2, ITM2A, AK4, HSPG2, GPNMB, PRDX6, ACBD7, NEFM, SLC17A6, DCN, CHST6, ADGRV1, HOXA1, BASP1, CA2, ECT2, CCDC102A, SLC6A2, H2AC12, PLCD1, CCND1, C6orf141, VPS41, ZNF367, CCDC8, FOXD1, PIF1, NDC80, USP51, CDK6, ARL17B, RASL11B, ESCO2, OIP5, CENPA, KIFC1, CDX4, CD44, FGA, PHOX2B, FZD2, ATAD2, MT1M, WEE1, NFATC4, FKBP5, RARRES2, PPP1R1A, VIM, RAB34, ZWINT, B3GNT9, LIN28A, TTF2, HS3ST3A1, COL3A1, NR2F1, RAB3B, DHRS3, GPSM2, TFAP2A, CDK2, SPAG5, OLFML2B, HMGA2, CELSR1, SALL4, SACK1D, SELENBP1, CHL1, TRIP6, LDLRAP1, ORM1, IFT70A, CPXM1, SLFN12, IRF7, ERCC6L, NEIL3, KIF24, INAVA, ALDOA, TAFA4, IRX2, CA14, SLC6A16, GSX1, AJUBA, TTK, GDPD2, DOCK5, TP53I3, FBN2, NTS, FERMT1, CHST14, HOXB2, DNMT3B, ADIRF, CTSV, EPHB4, ASF1B, QPRT, MT1F, BRCA1, HES1, DLGAP5, LPAR3, SLC1A5, ANLN, GNG5, PRDM8, DBX2, CENPU, FREM1, KCNK5, GOSR2, CTNNA1, H3C12, FAM111A, TEX15, FAM89A, IRX6, CENPE, CDCA5, TGIF2, MAP1LC3C, ENOSF1, COL4A5, PRSS35, NR6A1, GAS1, HOXD3, NOTCH1, VCAN, TRIM48, XRCC2, NCAPH, OLFML3, TYW3, NKX6-1, LUM, ACTL6A, FABP7, PEX5L, BUB1B
